Paper: PMC11078748
Source: Rummagene, which extracts columns of genes from supplementary tables. Genes are given as human symbols even where the study used another organism, and not in the table's order.

Column: 439_2023_Article_2639.nxml-Table_2-Gene
Genes (50): PIGY, PKLR, ARPC1B, SH2D1A, CHRNE, PLP1, GJB1, POU3F4, ANK1, PAX6, HCFC1, HNF1A, PAH, IRF6, HBB, UNC13D, SERPINH1, MPL, SPINK1, SHH, SRY, LRBA, NIPBL, DLX5, FOXG1, MSH2, GLIS3, RB1, GP1BB, SOX9, TXNL4A, GLI3, LDLR, MAF, GALT, RBM8A, HBD, GJC2, SHOX, MLH1, SIX3, FOXL2, VHL, GATA2, UROS, SLC39A4, SCN2A, PITX2, TWIST1, FOXC2

Column: 439_2023_Article_2639.nxml-Table_3-Gene
Genes (9): PIGM, GATA1, PTF1A, APC, TBX5, SHOX, UNC13D, SOX9, F9

Column: 439_2023_Article_2639.nxml-Table_4-Gene
Genes (21): HBG1, OVOL2, IHH, PAX3, ANKRD26, LMNB1, SHH, TERT, MMP19, POMP, WNT6, FOXG1, SOX9, HBG2, PMP22, SLC16A1, CYP11B1, PITX1, BMP2, NR0B1, CTSB
